Paper: PMC11018528 (part 1 of 2)
Gene lists read by software from the paper's tables and supplementary files (Rummagene). Names were converted to human gene symbols, whatever the organism studied; row order is not kept.

Column: 41588_2024_1688_MOESM4_ESM.xlsx-Supplementary_Table_3-Unnamed_1
Genes (87): KLK7, HEBP2, SERPINB3, SLC34A2, MUC16, PGBD5, IGF2BP2, FDCSP, ROPN1B, TCN1, WFDC3, GSTA1, C5orf46, RTP4, MAP3K13, SLC18B1, SLC6A14, CMPK1, KLK6, ANXA11, S100A7, MGAM2, MMP7, SERPINB7, PRR4, VGLL1, KLK10, DRC9, TTYH1, ST6GALNAC5, BBOX1, COL22A1, KRT15, LIPH, C15orf62, SERPINB4, PIGR, SLC5A1, SAA4, SNPH, PI3, CYP24A1, AARD, LCN2, CLDN8, KRT81, PGCKA1, FGFBP1, KLF5, CXCL17, VNN1, ELF5, SNORC, CTSV, PLEKHS1, SDCBP2, AQP5, FABP7, MUC15, OLFM4, KRT16, KLK5, PROM1, B3GNT3, NOXO1, C1QL2, SMS, LTF, SLPI, S100A1, DNTTIP1, SLC25A37, ZPLD1, CCL28, SPOCD1, FAM78B, KIT, GABRP, SLC28A3, PDZK1IP1, ACSL6, MRPS24, CALML5, CENPU, ALDH1A3, CLDN1, KRTAP2-3

Column: 41588_2024_1688_MOESM4_ESM.xlsx-Supplementary_Table_3-Unnamed_2
Genes (94): EEF1A2, EDN2, FANK1, AKR7A3, PRR15, TTC36, LNX2, VSIG10L2, C9orf152, TFF1, PRSS3, STMND1, TAT, MYB, SERHL2, SH3BP4, SCUBE2, GALNT7, IGSF1, SLC26A3, FOXA1, FSIP1, CITED1, SLC44A4, GOLM1, ARHGAP40, DNAH5, KPNA7, MLPH, MYBPC1, HES2, ELAPOR1, AGR2, AGR3, MUC6, MUCL1, ERBB4, ANKRD30B, SPDEF, ANKRD30A, FMO5, INPP5J, SMIM14, CIB1, TRAFD1, FASN, HEPACAM2, CCDC74A, PCP2, KIF12, CACNG4, SPTSSB, ALDH3B2, XBP1, PHGR1, ADGRV1, RAB17, SDR16C5, AREG, TOX3, PDZK1, SLC9D1, FBP1, PIP, HIGD1A, AFF3, CPB1, LYPD6B, DNALI1, RASEF, TTC6, MRPS10, SRARP, SEMA4B, TMEM45B, BCAS4, REEP6, HPX, CAPN8, DNAJC12, PRLR, TTC39A, ACADSB, CROT, PTHLH, NAT1, ALB, DCDC2, MISP, SLC39A6, ESPN, DHCR24, TMC5, LYPD6

Column: 41588_2024_1688_MOESM4_ESM.xlsx-Supplementary_Table_3-Unnamed_3
Genes (94): TMEM237, GPC1, COL8A2, KLHL13, ALDH3A2, SH2D5, DFFA, THUMPD2, SMYD1, IRX1, IRX4, DKK3, MRGPRX3, SLC27A1, KCNMB1, PKD1, CADM4, TUBB2B, GRP, EPHB1, ST8SIA2, GALNT5, KCNH3, UNC5C, FAT2, TMEM178A, BRINP1, IL17RD, ATRN, VSNL1, PTPRT, TENM2, AMIGO2, RPAP3, COL17A1, GALNT10, ZMAT3, RNASE7, PFKFB2, MRPS17, HAS3, ICAM5, ITGB1, WIF1, FGFR2, S100A2, LAMC2, KRT5, BLCAP, SLC35F3, NFASC, URB1, JPH2, RYR1, USP31, PTPRZ1, LAMA3, ACTG2, CYP4F11, DLK2, UBASH3B, RBBP8, GRAMD2A, TNS4, FBXO32, FHOD3, SLC27A6, TP63, NRG1, DST, WNT5B, GCLM, SYT8, CDH3, KRT14, SLC2A12, NT5DC3, SEMA3C, SAMD5, OXTR, ABCC3, KCNK17, XPR1, PLCH2, SERPINB5, TRIT1, NTF4, SLC1A5, MGARP, KLHL42, FBXO2, GPX2, PGM1, GALNT14

Column: 41588_2024_1688_MOESM4_ESM.xlsx-Supplementary_Table_3-Unnamed_4
Genes (84): SCN7A, ROR2, ECM1, GREM2, PTGDS, LAMA2, TNNT3, GLIS1, SPOCK1, PI16, FHAD1, CCL11, ARSG, IGSF10, ADAM12, DCX, FBLN1, SCARA5, SLIT2, ABCA6, TNN, GREM1, LRP1, ABCA9, FAM180A, DPT, MMP2, C7, MMP16, TAC1, APOD, PTGES, PTGFR, MXRA5, LONRF2, RSPO3, LUM, TRIML2, FAP, DCN, UBTD2, CAPN6, HTRA3, MMP23B, AADAC, COL6A6, CPXM1, VEGFD, CCBE1, PCOLCE2, WNT2, SFRP2, SDK1, GRIA3, FREM1, ABCA10, F2RL2, CNIH3, COL1A1, IGFBP6, BMPER, TWIST2, PDGFRL, OMD, LPAR1, CILP, MMP3, PTPRH, MFAP5, PSD, DLK1, IGDCC4, HPSE2, PDGFRA, MEIS1, POU2AF2, SLC12A8, PLP1, OGN, SVEP1, ADGRD1, KCNA1, THBS2, PRG4

Column: 41588_2024_1688_MOESM4_ESM.xlsx-Supplementary_Table_3-Unnamed_5
Genes (94): LCN10, CA4, AQP1, PNP, RASGRF2, CLEC1A, ACKR1, GFOD1, SEMA3G, GPIHBP1, MYRIP, RALGAPA2, FAM167B, TPO, RAPGEF3, KCNJ15, UPP1, CLEC14A, TSPAN14, FAM135A, TACR1, DIPK1B, TSPAN7, CD93, EXOC3L2, ESM1, RBP7, PLVAP, ENG, ELFN1, BCL6B, SHANK3, RUNDC3B, MMP28, LCN6, CD300LG, NDRG1, SOX17, PREX2, MAPK11, SELE, CCDC85A, SMAD6, ARHGEF15, PECAM1, CPLX1, AQP7, ADGRL4, MCTP1, KCNN2, SEC14L1, HOXB6, FAM110D, KITLG, SEMA3F, NR5A2, S1PR1, TNPO1, HOXB9, ENDOU, FAM107A, RPGR, BTNL9, ZNF366, MCF2L, CCDC178, TLL1, SELP, PALMD, TMCC2, SHROOM4, MMRN2, PLXNA2, MEOX1, VWF, ATP1A1, ENPP2, F2RL3, FLT1, TEK, EMCN, PKD1L1, PTPRB, RAPGEF4, CDC42EP3, TCF15, NOS3, ASRGL1, ZNF385D, FAM124B, MECOM, GIMAP6, SQSTM1, SWAP70

Column: 41588_2024_1688_MOESM4_ESM.xlsx-Supplementary_Table_3-Unnamed_6
Genes (89): SMOC1, PLSCR4, GPRC5B, ART4, NFATC1, FAM174B, TTN, SCN5A, SLC24A1, MRC1, IPO11, ACKR5, BTBD3, PCSK6, KCNIP1, UBE2QL1, STXBP6, EFCC1, SCNN1B, VPS35L, SIN3B, MYCN, PROX1, KLHL4, CCL21, PIEZO2, EXOC3L1, DLGAP2, ZIC2, SEMA3A, CDH22, EXOC6, ATP5F1E, ZIC5, PLIN5, PKHD1L1, NTS, MMRN1, IQCK, GUSB, PALD1, TSPAN11, SLC26A4, PPFIBP1, CCDC141, AZIN2, IL7, CHRDL2, STK32B, SEMA3D, ASGR1, ACKR2, REEP1, MEGF6, SNCA, STAB2, PARD6G, TCFL5, GPM6A, LRRC15, ADGRG3, P4HA3, TIPE3, DPEP2, IARS2, DHODH, DCDC2C, F8, OMG, C20orf204, SCN3A, HDIP1, LYVE1, NARF, TBX1, MPP7, PGM5, ZDHHC14, FLT4, B3GNT7, MSMP, STMN1, AGFG2, DMTN, OSBP2, CRTAC1, ARL4A, KBTBD11, SCN3B

Column: 41588_2024_1688_MOESM4_ESM.xlsx-Supplementary_Table_3-Unnamed_7
Genes (86): HIGD1B, SLC38A11, TCF21, RBM24, KLHL23, ANO3, NOTCH3, HRC, PDE3A, PDE5A, SRL, SLC2A4, RCAN2, EPS8, COX4I2, HTR1F, OPA3, RGS6, PLN, IRAG1, ATP1B2, USP2, PPARGC1A, SGCA, GUCY1A2, DPY19L2, ENTPD3, CNR1, KCNJ8, PARM1, REM1, ABCC9, GPR20, CASQ2, TRPC4, ANGPT1, ITGA7, DLX5, SMTNL2, ATP1A2, LGI4, FOXS1, ISYNA1, RASD2, DES, DMRT3, COXFA4L2, NKD1, ODAD3, COL25A1, RGS5, GPAT2, NMD3, PCK1, FHL5, SMARCD3, AGT, WFDC1, CACNA1H, HSPB7, SEPTIN4, UBA2, STEAP4, ADGRL3, PRPH, LYPD1, ADRA2A, HAPLN2, NDUFS2, SSTR2, LRRC10B, RERGL, FBXL13, RYR2, FAM162B, CDH6, MYOCD, KCNAB1, MUSTN1, CACNB2, LDB3, MAP3K7CL, AVPR1A, ANGPT4, SUSD5, KCNA5

Column: 41588_2024_1688_MOESM4_ESM.xlsx-Supplementary_Table_3-Unnamed_8
Genes (85): CD27, PYHIN1, CD3D, SPOCK2, IKZF3, CD8A, EOMES, GPR18, CXCR6, SNAI3, ARHGAP9, KLRD1, GZMM, ITK, OXNAD1, ZNF683, PARP8, KLRK1, GFI1, LAX1, ACAP1, XCL1, LEPROTL1, LCK, SLA2, LY9, CD2, UBASH3A, AKNA, PDCD1, MS4A1, SP140, SH2D1A, PRKCQ, CD3G, JAML, GPR171, KLRC4, SH2D2A, P2RX5, TRAT1, TIGIT, SAMD3, TBC1D10C, GNLY, CD6, FASLG, C16orf54, CD247, ICOS, IL2, SCML4, CD28, KLRB1, GZMK, SARAF, KLRC1, SIT1, THEMIS, IL18RAP, XCL2, SMCHD1, SLAMF6, NCOR2, ZAP70, GZMH, CD40LG, BCL11B, GRAP2, IFNG, CD8B, PTPN22, PPP1R2C, DTHD1, CD3E, GZMA, PRF1, CTSW, BLK, CD96, IL2RB, TNFRSF13B, CAMK4, CD7, PPP2R5C

Column: 41588_2024_1688_MOESM4_ESM.xlsx-Supplementary_Table_3-Unnamed_9
Genes (88): GM2A, TFEC, ACSL1, IFI30, MMP9, IL2RA, SLC43A2, CD86, MPP1, SDS, SLC7A7, LST1, C3AR1, HLA-DPB1, CCL3, CFP, FCER1G, PLA2G7, PLEK, IDO1, CD80, AIF1, C1QC, GPR137B, AQP9, C1QA, IL1B, LILRB4, IL10, PILRA, OSM, CSF2RA, RNASE6, TYROBP, MS4A4A, CTSB, CSF1R, CRLF2, SLC11A1, ABHD12, LAIR1, HCK, CLEC4E, C1QB, CREG1, SPI1, ADGRE1, TVP23A, MS4A6A, C5AR1, SLC16A10, EBI3, PDE4DIP, OLR1, MANBA, LILRB2, ITGAX, CD163, LAMP3, TREM1, LILRB3, IL4I1, VMO1, HAVCR2, SLC1A3, CCR7, OSCAR, PIK3R5, IL1RN, TTYH2, C1orf162, SLC2A6, AMPD3, ATP6AP1, ACOT9, DMXL2, NCF2, MSR1, ANKRD22, ZFYVE16, ADAMDEC1, GPR157, IL1R2, LYZ, P2RX7, NPL, GK, CCL22

Column: 41588_2024_1688_MOESM4_ESM.xlsx-Supplementary_Table_4-Unnamed_1
Genes (94): CHI3L1, MUC16, CXCL17, MELTF, C1QL2, MALL, CYP24A1, VNN1, BBLN, PDZK1IP1, SLC34A2, S100A9, TTLL4, PYGB, PLA2R1, S100A8, ALDH1A3, CBR3, QDPR, GABRP, NCCRP1, KIT, SLC5A6, LCN2, ASS1, IL34, NPAS2, RARRES1, KLK10, CLDN8, LASP1, PRELID1, TRIM2, DEFB1, ST8SIA1, CALML5, CYB5R2, PROM1, IGFL1, LTF, MT-ND6, FBXW5, MESP1, SECTM1, SERPINB3, PPL, CARHSP1, PI3, TNFRSF11B, SLC26A2, FDCSP, SLC18B1, SERPINB7, IKBKE, MARCO, EFNA5, AQP5, STEAP3, WFDC2, SBSN, CEACAM1, S100A7, CAPN1, MEAK7, MPV17L, SAA1, FAH, DNTTIP1, SLC39A8, SGPP2, CMPK1, SOX10, BBOX1, ATP6V1B2, CCDC9B, PTGES2, MUC20, MGAM2, TSPO, GJB3, CHI3L2, AARD, OLFM4, ADGRF1, SLC12A2, HSD17B2, SAA2, SSBP1, PLEKHS1, TFCP2L1, RASGEF1A, PGBD5, HEBP2, SERPINB4

Column: 41588_2024_1688_MOESM4_ESM.xlsx-Supplementary_Table_4-Unnamed_2
Genes (96): MAP3K13, DTX2, CBX6, TMEM41A, HMGA1, STX12, ST14, SDCBP2, LOX, SAA4, NNT, NKX3-1, MAP3K8, DRC9, TSLP, DENND2C, KLK6, PLEC, CLINT1, S100A6, ZNF385C, SPOCD1, TIAM1, KRT6B, DSG2, ABI1, HCAR1, DSG3, KLK7, MELTF, WFDC2, KRT15, LIPG, DSC3, PRPSAP1, PTN, DAPP1, BPGM, SCGB2A1, SESTD1, SLC28A3, ZFAND6, ALDH1A3, IFFO2, ANKRD36C, HCAR2, IGF2BP2, LRRFIP2, CMTM7, SLPI, BBOX1, TCN1, ANXA11, CAPN2, LIPH, KRTAP2-3, ADAM9, SLC25A37, SERTAD2, GLUD1, MAP7D1, SLC5A1, KRT16, NDRG2, SRPK1, YWHAH, GIPC1, MRPS24, KLK10, ST6GALNAC5, SLC20A2, ANKLE2, FGFBP1, PIM1, NEBL, FGGY, VNN1, IL34, IL20, CTSV, SDC4, KLK5, MARCKSL1, KRT81, ATP1B1, PPP1R14C, ANXA1, RNF114, CAST, LMTK3, NFKBIZ, GBP2, MACC1, HEBP2, GSTA1, PI3

Column: 41588_2024_1688_MOESM4_ESM.xlsx-Supplementary_Table_4-Unnamed_3
Genes (95): RPL18A, EEF1G, YWHAH, TGFA, CLDN1, MTHFD2L, RPL11, PDZK1IP1, MAP3K13, RPS28, RPL36A, RPS7, RPS12, EIF3D, DNTTIP1, RPS2, RACK1, RPL14, HEBP2, RPS19, LRRFIP2, GIPC1, SLC20A2, PDLIM5, RPL12, RPS14, RPL36, PTRHD1, RPS24, RPL7A, SDC1, RPL34, INAVA, RPS21, RPL5, RPL35, RPL39, RPL32, CCL28, CD47, TTYH1, APOBEC3B, DSC2, RPLP0, CXCL17, DEFB1, RPL26, MRPS24, RPS15, RPL13, RPL3, SLC6A14, RPL37A, RAP2B, RPS6, RPL29, PGBD5, PPP2R5B, MTM1, IGF2BP2, PRR4, RPS5, C5orf46, NACA, DUSP14, NSFL1C, CYP24A1, GPAT3, RPS15A, RPS3A, RPL37, RPL17, HMGA1, POU2F3, SERPINB7, COBL, RPS8, RPL18, PFDN4, CMPK1, RPS23, RPS4X, MYO5B, CHI3L2, SMS, RPL35A, HADH, COX4I1, RPS9, RPS18, SAR1B, RPL31, ACTR3B, DRC9, ATP6V1B2

Column: 41588_2024_1688_MOESM4_ESM.xlsx-Supplementary_Table_4-Unnamed_4
Genes (85): RPL34, PPP1R1A, BAG3, KIT, FKBP4, SCGB2A1, PIK3C2G, HSPH1, CSN1S1, RECQL, LRRC26, DBI, PIGR, CLDN8, RPL12, HSPE1, DNAJC4, HSP90AA1, RPS18, UBC, KRTCAP3, AQP5, FABP7, MYEOV, GOLGA8A, KBTBD7, ATP5MC2, RPL37, MRPL18, STAC2, MAP2K6, AKAP19, CRYAB, FAM3D, CACYBP, FAM3B, ROPN1B, ITPR2, KRT6A, ZFAND2A, DNAJA4, TM7SF2, MESP1, S100B, GCNT1, ROPN1, RPL36, CRABP1, PRR4, RPS21, CCDC34, CALML5, AARD, H3C4, CLIC3, H2BC18, HSP90AB1, TTYH1, BBOX1, ACTR3B, WNK2, PADI2, RPL39, MUC15, FBXW7, SLC12A2, SFRP1, DNAJB6, PPP1R1B, EPHB3, CHORDC1, RHOV, PPP1R16A, CITED4, RGS2, FOLR1, ELF5, PTRHD1, SYCE1L, HSPA4L, NTHL1, UBB, NCALD, HSPD1, TCN1

Column: 41588_2024_1688_MOESM4_ESM.xlsx-Supplementary_Table_4-Unnamed_5
Genes (99): TOP2A, NUSAP1, TROAP, CCNA2, CENPW, SACK1D, TACC3, CENPE, AURKA, PBK, CLSPN, KIF14, MKI67, CKAP2, KNL1, BUB1, FOXM1, DLGAP5, HMMR, CDCA3, UBE2T, KNSTRN, PRC1, ATAD5, MND1, TTK, CCNF, RACGAP1, TK1, BRCA2, PKMYT1, CEP55, NCAPH, ASPM, CDCA5, BRCA1, PIF1, PCLAF, MELK, MAD2L1, POC1A, DEPDC1, NEK2, CCNB2, UBE2C, PLK1, CENPN, KIF11, GTSE1, CENPK, CCNB1, KIF20B, KIF18A, SGO1, CDC20, ARHGAP11A, SGO2, KIFC1, RRM2, ORC6, PSRC1, SPDL1, MYBL2, CDK1, CDCA8, HJURP, ASF1B, BLM, NCAPG, SPAG5, MXD3, ESCO2, ZWINT, LMNB1, CDCA2, NDC80, AURKB, KIF2C, NUF2, RAD51AP1, TYMS, DIAPH3, FANCI, PLK4, PARPBP, CENPF, DHFR, PIMREG, PTTG1, SPC25, CHEK1, KIF23, CDT1, ANLN, CDKN3, CENPA, TPX2, BIRC5, SMC4

Column: 41588_2024_1688_MOESM4_ESM.xlsx-Supplementary_Table_4-Unnamed_6
Genes (98): CLIC6, CTXN1, LNX2, SPINK1, RNF141, NCEH1, AP4M1, FSIP1, TFAP2A, TMC5, JPT2, DHCR24, DNAJC12, EDN2, SCCPDH, IBTK, LMO7, KCNMA1, SERPINA3, MRPS10, ACADSB, C19orf33, GTF3C6, NTN4, BCAS4, MISP, ARPP19, DNALI1, EEF1A2, MAP3K1, MYL12B, SLC44A4, JPT1, ANKRD30B, TOX3, ZNF292, DBNDD1, PLCD3, GALNT7, QSOX1, MREG, SMIM14, PTHLH, TUBB3, CROT, EEIG1, LIMCH1, CSF3R, CPPED1, SMIM29, HIGD1A, AREG, TTC39A, FHDC1, GTPBP10, MAPK8, VSIG2, TRAFD1, DNAH5, DLG5, FASN, PLGRKT, OPN3, SYTL2, SDR16C5, HSDL1, CA12, TSPAN1, RUNDC1, NDUFV2, LYPD6B, DUSP10, MYO6, SLC9D1, FOXA1, MEX3D, RASEF, TMEM106B, IRS1, TMEM45B, ATP6V1G1, GOLM1, CACNG4, KLHDC7B, CIB1, TSPAN15, LRBA, CAPN8, BAG1, SEMA4B, TLCD5, ZNF626, ZNRF2, SERHL2, STN1, FKBP1B, SH3BP4, SIGLEC15

Column: 41588_2024_1688_MOESM4_ESM.xlsx-Supplementary_Table_4-Unnamed_7
Genes (90): TFAP2B, ALDH3B2, INPP5J, ERBB4, MPHOSPH6, GPR160, TTC36, ALB, SREBF1, BTG2, HMGCS2, TAT, ELAPOR1, MSX2, SLC2A10, VTCN1, MYB, COPS9, EFNA1, CREB3L4, ANKRD30A, FAAH, PHGR1, FOXA1, DIO2, GSTM3, C9orf152, PGR, FBP1, COX6C, SLC39A6, DUSP10, BAMBI, MUC6, PTHLH, LRP2, PHYHD1, SERHL2, NHERF1, XBP1, IRX3, NR1D1, SLC26A3, SRF, MEGF9, CXCL13, LRRC26, ARHGAP40, KIF12, RAB17, REEP6, SRARP, TTC6, PLGRKT, CCDC57, ANKRD30B, CALML3, CEP15, ACADSB, ESR1, TTC39A, IL20RA, PRLR, MSMO1, MLPH, GREB1, PLEKHF2, CITED1, ELOVL5, CRACR2B, AGR2, SORD, MAGED2, SPDEF, FASN, PDZK1, PARD6B, CMBL, ALOX15B, IRX5, AGR3, AFF3, FTO, WNT4, MYBPC1, MAGI3, AKR7A3, SNIP1, DCDC2, ST8SIA6

Column: 41588_2024_1688_MOESM4_ESM.xlsx-Supplementary_Table_4-Unnamed_8
Genes (92): IL17RB, AZGP1, FDFT1, CIB1, MYBPC1, FASN, PLIN5, ARHGAP36, PRR13, HMGCS1, HSDL1, SUB1, PIP, EIF3H, MUCL1, HOXB2, VSIG10L2, NUCB2, HIGD1A, PPDPF, CCDC74A, DIRAS3, CFB, C20orf96, CETN2, SMIM14, SCGB1D2, H2AJ, GLUL, MCCC2, NTS, IFT22, DGCR6, PDIA4, DPCD, SCD, UGDH, IDH2, PDZK1, CITED1, IGSF1, SEMA4B, PBX3, BORCS5, TFPI2, XBP1, BCAS4, CYP27B1, SERPINA3, CYP4X1, SPRING1, RABEP1, TRAFD1, DNALI1, SCGB2A2, SLC4A7, CP, TANC2, PI15, HMGB3, SEMA3B, TMEM59, PLAT, TAT, SCUBE2, NDUFV2, DNAAF1, UQCRQ, PPP4R4, HMGN1, EEF1AKMT3, SLC39A6, SERPINA1, DHCR24, SCGB3A1, HAMP, AQP3, NEK10, ERG28, COX6C, ACADSB, PHGR1, CPB1, ATP6V1G1, CHMP2A, VCF1, HMGCS2, CA2, MAPT, FAM120AOS, YIPF1, RAB43

Column: 41588_2024_1688_MOESM4_ESM.xlsx-Supplementary_Table_4-Unnamed_9
Genes (94): NRG1, RAD18, IRX1, MAPKBP1, UBASH3B, RPS6KA1, SH3RF2, MGARP, PARP1, SEMA3C, ITGA3, LGR4, DLK2, MRPS17, ACTG2, PILRB, ZNF219, ITGB4, PGM1, PSAT1, KRT14, SFN, GPC1, DSC3, NFASC, BLCAP, THUMPD2, HAS3, SAMD5, TMEM237, WNT5B, HYCC1, PHGDH, GCLM, SERPINB5, CADM4, AMIGO2, FEZ1, OXTR, COL8A2, TUBB2B, COL17A1, SLC1A5, PKD1, CDK18, UCHL1, NETO2, DFFA, DST, LAMC2, KRT5, KLHL13, DSG3, FBXO2, CDH3, SRM, GPT2, ZMAT3, XPR1, TP63, TNS4, KCNMB1, FBXO32, RNASE7, WIF1, GALNT10, PLXNB1, JPH2, FGFR2, S100A2, NT5DC3, NTF3, URB1, LAMA3, USP31, SH2D5, KLHL42, ARHGEF5, ABCC3, TMEM178A, GAS6, IL17RD, SLC27A1, ITGB1, ALDH3A2, IRX4, FHOD3, PFKFB2, DRAP1, ATRN, PAMR1, KRT17, DKK3, ACTN4

Column: 41588_2024_1688_MOESM4_ESM.xlsx-Supplementary_Table_4-Unnamed_10
Genes (96): ARHGEF35, SACK1B, LCA5, ALDH7A1, TMEM178A, RIPK4, MIA, CXCL14, CRISPLD1, SLMAP, TP63, S100B, KRT5, PFKFB2, CNN1, NT5DC3, CSTA, HYCC1, SH3BGR, MGME1, BEX2, LGALS7B, NAP1L2, FAM184A, SLC2A12, NEDD4L, ETV1, NEXN, KLHL13, HUNK, CMYA5, AMIGO2, KRT14, GAN, PTPRZ1, LAMA3, DST, TENM2, FGFR2, MBNL2, TNNI2, RASSF6, MYLK, NRG1, HSPA4L, MINDY2, FZD8, NRG2, ENTREP1, AOPEP, TNS4, XPR1, ANKRD1, SERPINB5, ACTG2, GPR87, SCPEP1, GRP, TRMT9B, ARHGEF5, MME, TES, CHRNA5, RNASE7, ETF1, COL17A1, NEFM, IL1RAP, IRX1, INTU, PRNP, SRSF8, SYT8, ISM1, SEMA3C, TFAP2C, IRX2, ARHGAP5, HIBCH, HOMER1, NSG1, KIF5B, ARHGAP19, FRMD6, LIMA1, STAC2, ANO1, RNF43, TMEM237, STK17A, OXTR, EGR2, ST8SIA2, IL17B, SULF1, FBXW7

Column: 41588_2024_1688_MOESM4_ESM.xlsx-Supplementary_Table_4-Unnamed_11
Genes (98): FAM184A, CNTN1, FMO1, CFD, PI16, PCOLCE, CERCAM, PLBD1, ABCA6, NEGR1, STARD5, ADAM33, MMP16, CPXM1, ADH1B, KIAA0408, ALDH1A1, ADAM12, PLAGL1, OSR1, SELENOP, MXRA8, SFRP2, TFPT, CAPN6, ABCA10, COL5A2, FAP, COL3A1, CXCL14, FAM20A, LAMA2, DNM1, C7, MXRA5, BICC1, HTRA3, PLXDC1, FOXP2, GLT8D2, HAND2, GSTM5, GPC3, COL1A1, LOXL1, GSN, ZFHX4, PLTP, TNN, GXYLT2, VEGFD, HTRA1, ABCA8, SCN7A, IGSF10, LRRC17, PDGFD, BOC, LUM, ZNF106, LSP1, COL5A1, SRPX, CD302, GPX8, PRTFDC1, COL1A2, PCDH18, SLIT2, F2R, SPON2, PTGDS, SCARA5, ZBTB20, ABCA9, NOVA1, MFAP2, DPT, PDGFRL, DLK1, CCL11, TNXB, LAMB1, CXCL12, ISLR, PLA2G2A, CD248, MRC2, OLFML3, MMP23B, SVEP1, TNNT3, GAS7, HMCN1, LRRN4CL, IGF1, OMD, OLFML2A

Column: 41588_2024_1688_MOESM4_ESM.xlsx-Supplementary_Table_4-Unnamed_12
Genes (90): CLMP, SLC12A8, TAC1, THBS2, MMP12, PHC2, TGFB3, PLA2G4A, PDGFRA, DIP2C, SAMD4B, ADGRD1, HMGA2, C17orf58, LAMA1, UBTD2, ZDBF2, EVA1A, WNT2, PGAM1, NFATC4, MAP4K5, KDM7A, LSS, LHFPL2, TIMP1, RAMP1, COPS8, CCBE1, OAF, ROR2, CLSTN3, ZDHHC9, MMP2, RABGEF1, ADAMTS12, PDPN, GSTO1, CENPW, SLC38A6, FST, ACSL4, ZNF254, S1PR2, KREMEN1, AHI1, LPAR1, SH3PXD2B, FHAD1, LIMK1, INPP4A, CD276, NSMAF, MMP10, ADPRHL1, POU2AF2, MMP3, SLC7A8, SDK1, PTGES, RBMS1, KAZN, RFX8, ASB1, CNIH3, ARSG, PLEKHM2, PENK, MMP14, IL15RA, LOXL2, MEDAG, WIPI1, DNAJC25, DPY19L3, MAP3K4, REEP5, RSPO3, SEMA6A, HGF, NMB, TNFAIP6, APOL1, ABL1, GAL, TWIST2, SERPINE2, AGPAT4, AP5B1, TMEFF1

Column: 41588_2024_1688_MOESM4_ESM.xlsx-Supplementary_Table_4-Unnamed_13
Genes (96): C12orf75, RNF144A, CHL1, LTBP3, SCRG1, FN1, ADAMTS3, FAP, PAPPA2, SFRP4, IGFBP6, FBLN1, DSEL, DCLK1, BDKRB1, MAOB, RBP4, AHNAK2, DES, CST3, DYNC1I1, EPHB2, CTSK, RORB, ARL6IP5, C1R, LGALS3BP, ISM1, FIBIN, OLFML3, CLEC11A, CPQ, DOK5, UAP1, BCHE, SERPING1, CCN5, LEPR, MMP23B, TCEAL2, SCARA3, WIF1, STEAP1, CHID1, KAZALD1, SPOCK1, PRELP, FLNC, CLU, PTGIS, PTGFR, PDGFRL, PCOLCE2, OSBPL8, HMCN2, AEBP1, CYP3A5, GREM1, NBL1, STEAP2, WDPCP, IFI27L2, C3, ADAMTSL4, CISH, FUCA2, PKIA, BNC2, COL8A1, MICOS10, S100A3, AGXT, ABI3BP, P3H3, CTSF, SERPINF1, HS3ST3A1, SSC5D, LTBP1, FSTL3, RARRES2, CCDC71L, CCDC80, SCG5, TAPBPL, DPT, CADM3, NTN1, GAS1, DIRAS3, ISOC1, OGN, PBX1, EFEMP2, KIF21A, ASPN

Column: 41588_2024_1688_MOESM4_ESM.xlsx-Supplementary_Table_4-Unnamed_14
Genes (97): CDH11, LRRC59, GSTO1, SEC62, DRAM1, PARP16, MED27, HSD17B7, PIGV, RIOK1, TRIML2, SPOCK1, FMNL2, IGFBP6, RELT, MAP4K5, TLNRD1, LAPTM4A, PRDX6, COPS8, CCN3, PNPLA8, NOTCH2, ADGRD1, S1PR2, UAP1, RDH10, FLRT2, SERPINB2, MN1, PKDCC, ECM1, SLC29A1, ETNK1, SDF2L1, DGKH, PID1, ENC1, C7, UGDH, ZFP36L1, MESD, PTRH2, LARP6, SFRP4, CYP1B1, RPL22L1, SLC2A1, PTGES, CRLF1, AKR1C2, AADAC, RAB7A, TMEM38B, FGF2, ALKAL2, FAS, CHRDL1, JAM3, TPBG, IL33, HAS1, LYRM4, DOK5, SLC35F2, NUMBL, DNER, WNT9A, ABCC1, CNBP, GART, TNNT3, MSC, PRG4, LTBP2, RAN, MYOM2, MFAP5, MTSS1, LTBP4, DNAJB9, ITGBL1, PGM3, RSAD2, FIBIN, ADH1B, PTGR1, SLC22A3, AKR1C1, PTX3, FBN1, FOXD1, CCBE1, ABI3BP, EIF1B, CEP152, CD55

Column: 41588_2024_1688_MOESM4_ESM.xlsx-Supplementary_Table_4-Unnamed_15
Genes (98): MECP2, ARHGAP6, AGTR1, ADRA2C, TASOR2, KLHL26, ZFP91, RNF5, HIPK2, NPTX2, CNR1, CYTH3, AHR, CHST2, TMED5, ADAMTS12, SPRY2, FZD10, DENND5A, HSPA12A, PCED1A, GCNA, DDX21, EPS8, UBA2, PTGER3, CDC37L1, THAP3, SEC24D, CREB3L2, FAM110B, FNBP4, LIN7A, PEDS1, TRAM2, SLC1A2, GLIS2, LPL, PAG1, GJC1, PTPN1, PDE3A, COPS2, PRMT1, ARHGAP17, TBC1D23, SSTR2, COL27A1, CYP26B1, IL33R, CDC42EP2, PSMD8, PLVAP, PROCR, GNAI1, PLPPR4, SATB2, PRKG1, STARD13, PDE8A, PDGFA, COL25A1, ACO1, TRIM28, ELK1, CD276, PMEPA1, PEX5, EDNRB, CNBP, RNF152, CHSY1, B4GALT3, DCBLD1, OLFM2, LARGE1, CPM, IPO5, DEGS1, MSI1, NCK2, TBC1D1, NDUFS2, DLX5, GLIS3, ARHGEF7, RASD2, TRPC4, EIF4A1, SOX13, ADCYAP1R1, LONRF1, ASAP1, SGIP1, SLC25A5, CTSC, GJA4, FGD4

Column: 41588_2024_1688_MOESM4_ESM.xlsx-Supplementary_Table_4-Unnamed_16
Genes (89): ATP1B3, NGF, ST3GAL3, ODAD3, IL24, ZNF331, CALCA, THAP2, ZNF141, EPOR, ADCY9, RNF152, GPAT2, WBP11, CREM, NAP1L5, SLC25A4, C4orf33, MYOCD, GLIS2, USP37, GYG1, BCAS2, USP2, PRKAR1A, PSMD12, CTH, EIF4A3, NDUFS2, OPA3, SRL, MRPL32, RASSF1, RPRM, IL36R, RGS6, ZHX2, PABIR1, SMC5, LRRC10B, PIP5K1B, CCK, HSPB7, CHSY1, ALPK3, HBP1, ALG13, APEX1, EIF1B, ELL2, WDR45B, CASP9, HNRNPH3, PPARGC1A, PGAP1, CMSS1, TRPC4, RASD2, RBM24, PRKACA, ZFHX3, AXL, MFHAS1, HIPK2, BNIP3L, BEX1, PRMT9, CACNB2, HES4, RBKS, UCN, ADCY3, DACT3, RAB21, ARTN, KCTD20, BANP, DISP1, MYOM2, POLR1H, BTBD9, PCSK1, SLC25A19, GCNA, CYCS, FOXK2, LCLAT1, MAP3K7CL, CCDC107
